Paper: PMC11702226
Gene lists read by software from the paper's tables and supplementary files (Rummagene). Names were converted to human gene symbols, whatever the organism studied; row order is not kept.

Column: 12967_2024_Article_6027.nxml-Table_1-Drug_class
Genes (25): XPO1 MAP2K1 PSMB10 FGFR4 MAP2K2 NTRK2 FLT4 CD274 PARP2 PSMB8 CD38 FGFR2 PDCD1 CDK6 PSMB2 ABL1 FLT1 PARP3 NTRK3 FGFR3 PSMB5 RAF1 KDR SLAMF7 PSMB9

Column: 12967_2024_Article_6027.nxml-Table_1-Encoding_genes_of_target_proteins
Genes (38): NTRK2 PARP1 FLT4 MAP2K2 NTRK3 RAF1 ALK NTRK1 FGFR4 BTK MAP2K1 ERBB2 SLAMF7 PDCD1 PSMB5 CD38 ABL1 FGFR1 CTLA4 KDR CD274 PARP3 TACSTD2 BRAF VEGFA CDK6 CDK4 EGFR PSMB9 PSMB2 FGFR2 FLT1 FGFR3 PSMB8 PSMB10 PSMB1 PARP2 BCR

Column: 12967_2024_6027_MOESM2_ESM.xlsx-Table_S3-Table_S3_SMR_association_between_expression_of_VEGFA_ERBB2_FLT1_FLT4_PAMB1_MAP2K2_FGFR1_FGFR2_and_corresponding_indicative_cancers
Genes (8): FLT1 FLT4 FGFR2 PSMB1 FGFR1 MAP2K2 VEGFA ERBB2

Column: 12967_2024_6027_MOESM2_ESM.xlsx-Table_S12-Table_S12_Association_between_eQTL_top_SNP_of_VEGFA_ERBB2_FLT1_FLT4_FGFR1_and_MAP2K2_with_expression_of_other_nearby_genes_p_0_05; 12967_2024_6027_MOESM2_ESM.xlsx-Table_S13-Table_S13_SMR_association_between_expression_adjacent_to_VEGFA_ERBB2_FLT1_FLT4_FGFR1_MAP2K2_and_corresponding_significant_cardiovascular_diseases
Genes (51): NSD3 PAN3 TRIM52 VEGFA ERBB2 CUL9 ANKRD24 FBXL20 PTK7 ORMDL3 GNMT LETM2 DDHD2 GFPT2 TEKTIP1 PPP1R1B MAPK9 BAG4 SMARCE1 IGFBP4 DLK2 BTNL3 SCGB3A1 MRPS18A CNOT6 MAP2K2 STARD3 MED1 GSDMB PEX6 MIEN1 MEA1 TMEM63B S1PR4 GSDMA IKZF3 YJU2 PNMT FLT1 FGFR1 FLT4 PSMD3 TRIM41 TCAP YIPF3 CDK12 MAD2L1BP PGAP3 RSPH9 PIAS4 TMIGD2
